Paper: PMC11490405
Gene lists read by software from the paper's tables and supplementary files (Rummagene). Names were converted to human gene symbols, whatever the organism studied; row order is not kept.

Column: v1.xml-Table_1-Gene
Genes (9): FBXO7 GCH1 LRRK2 PARK7 PINK1 PLA2G6 PRKN SNCA TARDBP
